Paper: PMC10690248
Source: Rummagene, which extracts columns of genes from supplementary tables. Genes are given as human symbols even where the study used another organism, and not in the table's order.

Column: nihpp-2023.11.22.567373v1.nxml--Protein
Caption: including GSTP2, UBA1, and NPEPPS showed linkage scores at Pgb1 with −logP ≥ 2 (**Table 1B**)  Trans-acting regulatory effects of Pgb1 on protein expression in the hippocampusGSTP2UBA1RHOBARHGDIAPPP1R7NPEPPS
Genes (5): NPEPPS, ARHGDIA, PPP1R7, UBA1, RHOB
